Paper: PMC8490982 (part 2 of 2)
Source: Rummagene, which extracts columns of genes from supplementary tables. Genes are given as human symbols even where the study used another organism, and not in the table's order.

Column: EMBR-22-e52823-s008.xlsx-BRD9plusIFN_BRD9-GENE_NAMES
Caption: high confidence 145 proteins in close proximity to BRD9 under these non‐stimulated conditions (Dataset **EV3**)  Dataset EV3  Click here for additional data file
Genes (2276): NFIB ARPC5 SMARCA1 PSMC3 MAP2 USP7 RPS6 ACAT1 SRPRB PRSS1 NOM1 GTF3C1 DNM1 RPL37 MBD2 ANXA4 RNF169 MRPS9 PABIR1 ACLY TRERF1 RPL12 CAPZB ZCCHC8 CPSF1 HNRNPF NARS2 CDKN2AIP RBM26 USP34 PIGK HSPA5 NOC4L CPSF7 DIS3 ESRRA RECQL5 LIN9 UTP3 HSD17B11 IDI1 ATP5MG TUBB6 CTSA ALX1 PPM1F EAF1 HELLS SEC61A1 PICALM VMP1 PSMD3 PUS1 SMC4 GCN1 MAP7D1 ZBTB21 PTPN6 SPAG9 FAM107B XRCC5 CRYBG3 RBM10 NRBF2 ARAF EGLN1 CBR1 ACACB RPL19 DDX39A PKN1 RPS2 DDX31 NUP107 BRIX1 BRD7 SMARCA2 ELF2 WDR43 FLOT1 EXO1 DOCK5 PPP4R3B XRCC1 HDGF POR GAPDH FOXM1 RNF113A HBS1L TCP1 PRPF18 POM121C RCC1 TKT NUMA1 XPO7 NOL10 HLTF ACADSB HACD3 CBX1 RNF2 UQCRC1 AQR HAT1 EIF3A EIF4H RNPC3 ERBIN CHD1L GTF3C5 PPP2R2A KRT10 VBP1 MPDU1 USP48 NIBAN2 PMVK ABTB3 PAPOLG ACOT9 MTOR DDX23 ZC3H15 ZBED5 NEK9 INTS1 RAD54B YTHDF3 LLGL2 TP53BP1 SERPINB1 WDR3 ATAD2 CCT8 PARP9 RPS13 RRP12 WRNIP1 RBM33 SLAIN2 PUM3 CDS2 CLASRP MED15 RHEB SLC25A11 EIF3B KMT2B IPO7 PRKAA1 MPV17 SLC25A40 MCRS1 ALDH3A1 SMARCAD1 COPB1 KIF23 CTR9 TUBB3 TSPYL1 YARS2 NPM1 CCDC102A MBD4 MSANTD2 ELOA SCRIB MLH1 CLP1 HDLBP AKR1C3 ATF7 CENPT RNF121 ARHGEF10 SCCPDH RSL1D1 MRPS17 PHB1 EHD2 PNKP SLC16A1 AP2B1 FASN ABCC3 EIF4B ANGEL2 JADE3 DHX37 ATXN2L WIZ RPL31 ANAPC7 ORC3 RPL5 CDK12 HNRNPL PSPC1 TNRC6A XPO5 TJP1 IWS1 ZMYM2 AASDHPPT LPP SLC25A3 SPCS2 ERCC5 CRTC3 ARID1A ADAR KIFBP POLE INTS10 EIF4G1 CTDNEP1 NLRP2 CFAP20 DSTN RHPN2 EHBP1 DDX10 RSRC1 IGBP1 TASOR2 CDC37 ZBTB33 CDK9 NCOA3 AP3B1 SGO2 MRTFA THRAP3 ZNF516 PCID2 S100A10 SLC25A10 DNM1L MYO15B NOC2L UQCRC2 CEP350 CUL4B FTSJ3 RPL26L1 CAAP1 PYGB PGAM5 DDX51 STAU2 SNRPD2 DNAJC13 FLNB RSF1 TRIM47 USP36 STXBP2 PLCH1 GTSE1 TEAD1 ARHGAP35 TOR1AIP1 LSM12 MAX PTBP1 MED26 RPL28 PRKAG1 MTPAP KRT18 SAFB H2AX KIF22 CSK PPP1CC UTP14A ELP4 PPIL1 RNF40 GPS1 MTHFD1 NELFA CDIPT IDH3G SNRNP70 ARB2A TMPO IGF2BP2 MTCH1 DRG1 TRIP12 CACUL1 SWAP70 TMEM33 ANKRD12 SLC16A7 USP39 ABCF2 GOLPH3 INCENP UBE2N SRP72 UTP18 MRPS10 GTF2I DHX36 LENG8 MCM4 RBM39 STIM1 TCEAL3 PDLIM1 RACGAP1 CETN2 SLC35F6 CNOT12 RFC1 NSA2 NKTR MED14 JPT2 AFTPH INTS11 KANK1 SON PRKACB RPL36 CRIP2 NFAT5 MVP PFKFB3 NQO1 NUP50 GRB14 CEBPZ PFDN4 UBE2T SRRM1 DIDO1 SLC25A1 ABCF1 QRICH1 CPSF6 GATAD2A EIF4G2 JMJD1C JUND AR TUBA4A NASP RECQL SSR3 ORC5 FAM50A LRIF1 EP300 DDB1 BCAS1 HNRNPH1 DDX6 NAF1 EIF2AK2 ACTB ZC3H3 MYEF2 PLA2G4A RRP1B CACYBP TFDP1 PBX1 CCT4 HNRNPC GCLM HCFC1 TNPO3 ATP5F1A SAFB2 PPP1R12A EIF5 DNAJC9 SF3B6 SRP54 RBBP5 HDAC2 RPA2 NOC3L KDM3B GPS2 MYO1E KHDC4 COX20 SUB1 BCOR TUBB2A PHF23 ALYREF MGA GTF2H4 ATP2A2 EML4 G3BP1 ZZZ3 KDM1B FDXR ZYX PCCA MDC1 H2BC11 AP4S1 PTDSS1 UNC45A MORC2 ERCC4 DDX18 HNRNPA2B1 GNAI3 SENP6 SF3A2 DCLRE1A FASTKD5 SCAMP3 GNE MYL6 SKIC2 ECT2 NVL HCFC2 NUP93 MAP4K5 NFIA MTUS1 DDX41 BAZ1B TWF2 COIL NSD2 TBCE ATP1A1 WDR37 PDS5A ZC3H11A SBNO1 UBLCP1 HNF4A SNRNP200 ALDH18A1 YIPF5 IFI16 UBAP2L CRYZ GRAMD1A DDX20 PABPN1 LPGAT1 SF1 ASXL2 RAPH1 RPS15 TDRP CASP8AP2 NR0B1 USP5 AP2M1 RPL14 ZNF609 MEF2D PTK2 CSTF2T EMC1 EBNA1BP2 RPL35A SLC25A4 TIMM29 PRRC2C MRPS35 NFATC2IP AKAP13 ZNF777 RBMX2 WDR75 RBM27 POGK LENG1 POLD1 MEMO1 RAB1B MLLT1 MSTO1 PHAX TFAP2A MLPH PIH1D1 CDCA8 CSNK2A2 S100A4 NUBP2 TUBA1B ZCCHC17 TAF2 TOMM40 BCLAF1 ETAA1 POP1 ZBTB4 LPCAT3 HSPE1 RAB18 PKP2 RPL18A MED1 HNRNPUL1 ETFA NAA30 GPALPP1 EXOC4 GSK3A BRD2 CORO7 CFL1 PRKCA ENO1 MACF1 ANKRD28 SUGP2 APBB1 MAK16 PTRH2 MRE11 RPL18 MAP7 CAMK2D SPTBN1 DGCR8 RTN4 CDK2 ZBTB7A TRIP10 TRMT10C THAP4 HMGB3 TFIP11 TECPR2 BTAF1 SUMO2 GNAS SNTB2 INF2 ALG1 ZC3H14 POLR3C TACC2 SPR PHRF1 BRF1 EMD SNU13 KDELR1 HSD17B10 TMTC3 RPL3 CKAP2L PLIN3 PPRC1 CTBP1 KTN1 CD2BP2 GOLGA4 CDYL NXF1 ZNF638 POF1B GSTK1 CXXC5 RBBP9 ABCD3 DDX56 EHMT1 SERPINH1 ZNF268 HNRNPM RPL22 TAF4 FOXK2 NPEPPS BDP1 KMT2D CACTIN JUN YLPM1 KIN SMARCB1 RDH10 SIRT1 TYMS DNTTIP2 NFIL3 RHOC ZNF106 SSB CDK7 ANKRD11 DHX8 PHF10 TRIM28 GDI2 GMEB2 WRN MCCC1 MBD3 PPM1G PPP1R10 SLC25A12 PHF2 EIF3E EEF1G RPRD2 KIF16B PGM2L1 YAP1 AURKB RPSA SMARCA5 RFX7 RBBP8 PSMD6 CDKN1B CAPNS1 PTCD3 PSMA2 PTPMT1 RPS25 ZNF503 FKBP15 DDB2 NUDT5 LDHB ARL1 ALDH1A3 L3MBTL2 CLEC4D TASOR MNX1 PHF14 RUVBL1 ZNF136 ZNF8 KPNA1 PARK7 ZNF292 SPCS3 LRPPRC CRTC2 CCT3 CSNK2A1 MECP2 MORC4 DCAF7 CFDP1 RBM23 BHLHE40 ACTC1 HNRNPD NES PPP4R3A API5 ASF1B AHCTF1 GPATCH4 RPL15 RIOX2 TSR1 PYGO2 RPL35 EXOSC6 EARS2 AKR1C1 ELOVL5 ILF2 SREK1 SPEN VPS37A NUFIP2 CCAR2 SCAF8 PSMD7 GLRX3 AHR MAGT1 ALDH7A1 SEC11A HNRNPA3 CPLX2 KRT6A SULT1A1 TIPRL GALC PCED1B PRPF31 SND1 HACL2 TAMM41 WDR12 MYO6 CDC16 APOBEC3C FIGNL1 KLF5 HNRNPA1 CWC25 KANSL1 ELF3 RPL23 VIRMA KDM3A ELOVL1 KANK2 TMED10 HNRNPU FANCI LIG1 AOC3 VARS1 AARS1 ARHGAP12 CHD7 PSME3IP1 SLX9 TAF5L PCNA CEP135 SPART MSH3 LIG3 BRIP1 PSME3 ATXN1 EIF2B4 DPYSL2 SMARCD2 PIAS4 KCNAB3 TXNRD1 ICE2 RANGAP1 NCLN DHFR NSRP1 OBI1 PRR14 RBMX BTF3 DYNC1H1 ITPK1 CNDP2 OCRL SLC25A20 RAD50 HSD17B7 PLEC WASL HNRNPK U2SURP H2AZ1 NCOA7 MED11 CTNND1 TRMT1L SETD2 RRS1 LYPLA2 SEPTIN2 GTF3C4 SLF2 AUNIP MLH3 ZC3H6 AFF1 VPS52 ZNF195 ZNF770 RPN2 UBE3C KRT9 RSRC2 CORO1C MIDEAS EEF1E1 FLII SNRPN ARID1B MTF1 SLC27A2 ALDH1B1 ZNF746 CNN3 STT3B RNF20 ERCC3 SEC23A RBM28 IDH3B FLYWCH2 NUP62 SHCBP1 KIF18A PUF60 ZNF629 RPL17 TTF2 COPS3 NAMPT ZNF622 TAF6 KDM2A TAF7 WDR33 CRIP1 ATP13A1 VPS13C SMC6 MYO1D EHMT2 RBM47 ATRX BICRA DNTTIP1 ZNF207 XRN2 HNRNPUL2 SLC22A3 PHF12 FLG2 NOL9 PIAS1 STAG1 PCGF6 PCIF1 PSMD5 MGST3 KANSL3 DPM1 USP27X MED27 CNN2 SAP18 ZC3H18 PML U2AF2 DARS1 GSPT1 PHF6 ZHX2 RXRA XTBD1 PSIP1 TIMM23 TRIM4 ATXN7 PPME1 IARS1 SLC7A5 KPNA3 ZBTB10 RPS24 ESS2 BRCA1 ETV3 JUNB FAU NACC1 SPAG7 NRDE2 PHB2 ZNF318 FAF2 MCCC2 PDHB NFIC SLC25A6 RDH11 GTF2H1 TRAP1 EIF3F PDCD6 DDX52 NIPBL YEATS2 TMSB4X TFAP4 GATAD1 BRD3 RAB5C SMARCD1 NAB1 LYPLAL1 CHD6 TEX10 MTREX CNIH4 TSNAX HDAC3 DSG1 SFXN1 MAP2K4 LIN54 IGF2BP1 KIFC3 GTF2F1 WASHC2C SMG9 THOC2 SETD5 CYBA MCM10 TXNL1 URGCP RPS26 COPA DHX9 HACD2 LASP1 ZC3H13 AIMP2 TUBB AATF RAB10 SART1 TPX2 TP53RK DDX50 GKAP1 BRD4 CRTC1 NFIX TMX2 RAB27B MAP1B SF3B3 PRPF40A RIF1 ZNF618 LLPH TOP2A SUGP1 LAS1L ILF3 GTF2F2 UBTF NUP155 ZNF280D UIMC1 RBM25 MYO1B ZNF827 RAB1A RBM34 GSTP1 BLTP2 SNRPF MTA1 E2F6 RPS23 GLS WWTR1 STT3A ELAC2 MAP1S JUP RPL23A YWHAB KNOP1 MCM6 GIGYF2 PRKDC HDAC1 PCGF1 SPNS1 SRP68 NUP205 MT-ND1 ANLN BRWD1 KIAA1143 XPO1 AKAP8 PCBD1 MYH9 HSPA2 TOP2B RBM15 LMNA TUBG1 PRDX6 UBE2D3 CC2D1A RING1 COPE STRN4 NAP1L1 PKM PDCD11 RAB6A NEDD8 IQGAP1 TSEN54 MBOAT7 KRT80 CBX8 IRF3 MAMLD1 TECR RAVER2 FNBP4 ZSCAN25 BICRAL PDCD5 GAR1 CDSN ELL2 PAXIP1 FASTKD2 INTS6 SULT2B1 DONSON POLR2A SHANK2 SRSF3 TANK ZMAT2 SETD1A RPS7 CLN6 GRM7 IRF2BP2 GMEB1 MEPCE PTPN12 RPL8 MAP2K2 ARL15 NDUFA9 ASAP1 GMPPA AKAP17A CENPC SCAF1 SLC25A5 MICAL3 TLE3 SUPT20H GATAD2B CHD1 CTBP2 POLA2 PPP4R2 MAP2K3 BUD13 ELAVL1 AHSA1 ARL6IP5 CMAS ARL2 NOP14 PFDN2 RAB13 XPC PIGU AGFG2 HSPD1 MALL BUB3 PRDM2 NUDT21 APOOL CENPF RPL6 EIF5B OTUB1 RRM2 PRKACA NKRF USP42 OXSR1 GTPBP4 RPS16 PPP6R3 MRPS5 CSE1L AHNAK2 RPS27 HECTD1 DDX17 NSUN2 ARPIN DDX47 VPS26C UBXN1 RRBP1 NTPCR SURF4 ILK DOLPP1 ARFGAP1 KDM2B TAF9 YTHDC2 ACIN1 AHCYL1 GLYR1 USP14 VIM ZFR TKFC ADRM1 RBM19 PFN2 KRT6C ADCY7 SF3B5 DEK WAC EIF2S3 GNA11 PAFAH1B3 EEF1A2 SLC3A2 PAFAH1B2 TNPO1 CLSPN ARFGEF1 SEC24C SET TK1 NBN DDX19A CHAMP1 RPL13 SRM GTF3C2 EPC2 NGDN HOXC13 MT-CO2 USP10 SHC1 LIG4 PAPSS2 TMT1B SETDB1 TCF7L2 EIF3M TBK1 L2HGDH KHSRP ARNT C1orf35 GTF2E1 MMS19 NEDD4 NR3C1 WDR5 PLOD2 DNAJC12 ERICH1 FH PCK2 SEPTIN9 TMEM165 PLK1 SPTLC1 SARNP CDC7 RANBP2 RPS10 ZFHX3 TRMT61A INTS9 ANAPC5 POLR2B ESYT2 DCD DIMT1 H1-10 PBLD DIP2B TIMELESS HHEX ARF4 VEZF1 NOP58 MAOA MAGED2 TADA1 RPS4X DEPDC7 VPS33B HTATSF1 H1-2 TSFM RBM12 KRT2 LZIC RPL4 PHF3 RNF213 PGM3 DARS2 DDX24 RPA3 PRDX3 ATF7IP PLD3 NR2C1 CPNE1 ERH CLPTM1 RB1 ACAA1 SYMPK MINK1 ESYT1 ATP6V1C1 TSHZ3 PHC3 RTF2 ORC2 FAM193A HNRNPA0 DERL2 RPS3A KDM1A NDUFA10 STAT1 TMCO1 MRPS31 RRP8 CDCA2 ZC3H4 RAB5A GFPT1 COASY PHC2 TMEM97 SRD5A3 SRSF4 BCL9L AFF4 SIN3B KRT19 ERGIC2 CSNK2B BMS1 SPTY2D1 DSN1 CCT7 DHCR7 KRT17 RBM41 RTF1 CHERP SLC25A29 DNAJA1 SUZ12 CYLD STRBP CSTF2 SYAP1 PFN1 INO80 RMP64 CCT6A RPL7L1 TPR WDR18 HDGFL2 ERAP1 TAF15 COPG1 TAF3 SLU7 SHTN1 CLIP2 TOMM22 ACOT7 MED12 IRF2BP1 GPATCH8 MMRN1 HSDL2 CBX3 RBBP4 DDX21 FOSL2 EYA3 BRD9 RAB5B WDR83 DERL1 ARF3 HUWE1 KIF4A CYP2S1 PON2 HMCES SUDS3 PRPF3 NUP98 MTA2 RP9 ETF1 DTX3L TUFM MYD88 PSMD11 CRNKL1 ARID2 LUC7L2 AP1S1 TNS3 LUC7L3 SSRP1 XRCC6 SYTL2 TCF12 LRWD1 TMEM263 NUP88 PAF1 SNRPD3 NACC2 MED19 MPHOSPH8 FLNA STAT2 VKORC1L1 UQCR11 TTK DDOST MLLT3 RERE EBP SUCLA2 PGK1 SNW1 TMEM126A S100A11 SNRPA1 AKR1B10 CCNT2 ARHGEF1 LARS1 SQOR LARP7 TOPBP1 S100A6 TUBA1A RPL36A SOX9 DDX42 RPAP3 SUPT5H NECAP2 PSMC5 RPL26 SDE2 WAPL ZBTB12 RPA1 TARDBP PHIP NSFL1C ACTL6A MYBL2 C1QBP SP100 GABPA NCOA2 CLINT1 POLR2L ATN1 UGDH TAF5 RAD18 TCEAL4 ARF6 DDX46 NKAP CCT5 VPS35 MRPS21 RSBN1L PDHA1 MRPL47 BPTF AP2A1 YTHDC1 MAP4 TOX4 HSD17B12 TALDO1 RPL27A ABCE1 CDK11B IK DPCD NOSIP RBM22 AHDC1 TCEAL1 ING3 RRP15 RPS27L LBR WDR36 ATL3 SNCA AHCY HEXIM1 BAZ2B MNAT1 KRT8 TUBB4B POMP RNMT GSPT2 CHMP5 EDC3 DHX16 CCDC43 RPP30 GART FOSL1 TDP2 AP2S1 PARG RAB14 ASH1L PFKP TRIM24 CFAP157 EFL1 NPM3 ZKSCAN4 TAF1 CLTC MAPRE2 NUCLEOLIN DDX5 XAB2 PACS1 ALDH3A2 GPATCH1 SUPT7L HEATR1 PPIH NACA RBM6 GSK3B EP400 MTDH ZNF24 TAF9B CPSF2 ANXA1 MED17 YWHAZ SCFD1 JADE1 LDHA AIFM2 SF3B2 POLA1 ILKAP CMTR1 DMAP1 RAN HADHB ABCC1 TGIF1 PHGDH GTF2E2 SSR4 EIF3G THUMPD1 IPO9 NDUFA13 RPS20 PBK RPL21 PSMC2 CDK13 MASTL KNL1 ZMYM1 CAT KPNB1 SCYL2 NMT1 CWC27 RTCB PMS1 ZNF592 ANKHD1 GNL3L PRPF8 KIFC1 ESCO2 ACSF3 ZNF280C RPL7 TSPO ZRANB2 GON4L POLDIP3 UEVLD EEF2 MGST1 ZBTB38 SLC35B2 NOL4L TRIM33 INTS4 PPP1R8 N4BP1 KRT86 PPIE LYSMD2 SOAT1 SIN3A ATAD5 IMP3 LOC102724594 CIC FHL2 GZF1 SF3B1 KMT2A HSPA9 EIF4A1 TOP1 IDH2 NUP133 DECR1 KRT1 ADNP NAB2 RAB11FIP1 ICMT CDV3 ICE1 IDH1 CWC22 TBL2 CCDC174 RCOR1 NT5C2 SLC2A1 DUSP23 BAP1 CCDC82 USP11 CHMP4C SUPT3H DNAJC17 PYGL FUBP1 POLR2C ORC4 ZNHIT6 RSBN1 CHEK1 HPGD PTBP3 IFT20 NR2C2 SMNDC1 HSPA1A NCBP2 NONO RANBP3 TAF6L DFFA MAPRE1 DUS2 RPL27 ZNF687 ECHDC1 SNAPC4 SMARCC1 DDX54 EEF1A1 EZR BBX GNA13 TENT4B BCCIP RAD21 MAT2A FDPS POP4 VDAC3 DHX15 SETX BPHL MCM7 TWF1 NUAK2 ATXN1L AAK1 WIPI1 DRG2 BOD1L1 KMT2E FOXK1 HSPH1 NPAT MFAP1 PPWD1 MTA3 L3MBTL3 INTS3 PIK3C2A SNF8 FEN1 NME2 PAXBP1 CCT2 MICOS13 IARS2 CABIN1 TLCD1 TRMT6 SNX5 PRDX5 EHD1 HMGXB4 MRNIP AP3D1 POLR2H BACC1 FOS CHORDC1 ZBTB11 DNAJA2 ARCN1 ARF5 RAB34 WDR70 AP2A2 SLX4 NRIP1 RPL24 TXN COTL1 TMEM11 MYO5A ANXA2 ZFC3H1 CLPTM1L ETV6 DECR2 GEMIN4 NCOR1 PPIA TRIM25 PRDX1 AHNAK CEP170 GTF2A1 RAD51AP1 RBM14 FASTKD4 FOXL2 MBTD1 NCBP3 DKC1 CEBPB SYF2 FIP1L1 HEATR5B DYNLL2 TCERG1 CDC23 PHC1 EIF4E PIGT EIF5A EXOSC7 PGD SEC13 PINX1 TNFAIP2 MACROH2A1 UBAC2 SLTM NUP85 WDHD1 KRT78 CPSF3 SLC4A1AP PHF20L1 ACACA WDR55 RREB1 RBBP6 PAK4 ATF2 QKI POLD3 SMCHD1 CAV1 CYP24A1 HEATR5A SNRPB CHD4 PSMC6 AGPS EXOSC10 SCAMP4 SULT1A3 PSMC4 METTL15 RPRD1B SF3A1 EPC1 ANKRD17 PRC1 TAGLN2 POLR2J BRCC3 ZBTB20 MAIP1 PRORP SRCAP ERLIN1 LARP1 AUP1 RPLP2 NSF EIF3C NOLC1 ZNF800 SRFBP1 LEO1 CTSB NCOA6 ZNF532 XPOT CRCP KAT14 HNRNPR CAST HRNR GNL2 NUCKS1 AKR1C2 ALDH2 RUVBL2 SUMO1 KPNA6 FUS VAC14 ZMYND8 MAP2K1 RNPS1 RAB11FIP5 HNF1B NSMCE2 NELFE PUS7 RPL39 TCEA1 KRI1 CCNH PPIG AP3S1 PCF11 DDHD1 UBN1 NFRKB MAGED1 DCAF13 KMT2C ABR TBL1XR1 MLF2 EPB41L1 RAB32 TRRAP CHD2 TCF20 HP1BP3 ALKBH5 VPS26A CSRP1 DOCK7 TUBGCP2 DVL3 FARSB RAI1 ALG12 SCNM1 NCOR2 ASCC3 APTX BLVRA EDF1 QSER1 PDAP1 RIC8A CKAP5 MCU PSMD1 PQBP1 CLU PFKM ERCC6 HSPA8 NAP1L4 H1-3 CCAR1 KBTBD7 BAZ1A RCOR3 MKI67 HIGD1A MUS81 SRRM2 CWF19L2 RFX5 MED28 ARGLU1 PSMD12 SLC75A1 TUBB4A RAB11A EME1 UBA1 DDX1 TMEM256 COPZ1 RPLP0 THEM6 IPMK UVSSA CLMN POLR1E TBCB KAT7 PSMA4 SFSWAP PCCB RHOG PPDPF RPS12 ANAPC1 ZNF460 AGFG1 SURF6 RPS6KA5 ELF1 HIRA SNX17 PDCD6IP CAVIN1 TNRC18 SPDL1 ARHGAP11A NOP53 POLR1G PCNP KRT16 CDC27 FOXA2 ARL6IP4 LMO7 BRCA2 ZNF512 PAPSS1 POLR1A TRAM1 EIF2S1 KRT14 RPS14 UNG PPIL2 ELMO2 KDM6A MAGOHB HIVEP1 UBA2 AP3M1 PATL1 CUX1 KHDRBS1 ARID4B RPP38 HAUS6 NSDHL WBP11 ANXA7 MYO1C UBE2M RBL1 RPL10 SP2 SNRPE EIF2S2 RABL6 SYNRG PFKL CDC5L KIF18B PC ANXA5 IFIT5 SMARCE1 INTS7 RPS18 TPD52L1 PAK2 RACK1 CDK1 KRT13 DDX3X TCOF1 PAPOLA RPL13A MRPL19 PES1 SLC25A13 RPL38 BLM KDM5A G6PD EXOSC9 SERBP1 TRIP4 MORF4L1 STX6 NSD1 GTF2A2 FOXP1 GPKOW SLC1A5 PARP4 MSH2 STAT3 ZMYM3 CAND1 NIPSNAP1 LUZP1 RPS17 EIF4E2 TMEM209 PRPS1 ZNF512B SFPQ ZNF384 PTMA HSP90AB1 OGT SNRPD1 TM9SF3 DNM2 NUDC ASPM DHRS7B DYNLL1 ZMYM4 NNT GALK1 ZC3HAV1 SNX2 TLK2 ZBED1 EIF3H SH3PXD2B CDCA5 SETD1B UBR5 YIF1A NCKAP1 TCF25 ZNF148 NOP56 ENSA PBRM1 TLK1 H1-4 YY1 EEF1D GBF1 RPL7A GNL3 ZDBF2 PTGR1 EFTUD2 UPF1 CAPZA1 CAMSAP2 ZNF644 SEPHS1 CHD8 SENP3 UBN2 RPS11 CAPZA2 CSNK1A1 USP9X BEND3 EIF3D CUEDC2 HARS1 JPT1 SMARCC2 TIMM50 KIF20B DHX29 PRPF4 POLR3F BCORL1 PSMC1 LEMD3 SCAF11 SAP30BP CWF19L1 HSP90AA1 LDAH NAT10 MT-CO3 EIF3L HSF1 DSP DIAPH1 RAVER1 RPL11 MISP FADS2 MYBBP1A HSPB1 BCL6 CUL4A RPS8 SLC16A3 PRPF6 HJURP SUCLG1 DPY30 NSD3 RPTOR RRP7A S100PBP TSEN34 PHF21A VPS45 AKT2 SMTN NUP160 GTF3C3 CDC73 NOL8 RAD51C PIAS2 RPS27A ATP2B1 CHMP2B COPS5 ATP5F1B USO1 MCM3AP CREB1 APRT REXO1 ZNF217 FARSA SMARCAL1 GMPS SAMHD1 SCFD2 NUP153 THSD4 MCM8 ZEB1 MRPL3 ECD RBBP7 PPP1R2 FOSB UTP25 PARP1 MPDZ LRBA RBM17 SDR39U1 PRR12 SEC22B SAP130 RBM5 UTP20 BOP1 FAM120A SREK1IP1 FANCM KLF10 PPP1R15B GLO1 GNB3 SP9 SUPT6H ARHGAP1 RAD23B KRT7 NOL6 ATP5F1C DDX55 TLE1 PPP1CB PSMD14 RBM7 EMSY ZBTB41 GSE1 ELL PNPLA6 CSNK1D TRNT1 ERLIN2 KRT6B DPF2 NAA10 LMCD1 RPN1 ZNF205 HNF1A FRG1 ATP5MF EIF4A3 PFDN1 MSH6 CCNT1 PCMT1 YWHAQ CNOT1 STAMBPL1 MAML1 VGLL4 TLN1 RARS1 WIPI2 NOP10 SCD BYSL KRT4 PLS1 AGGF1 ZNF362 TMOD3 MPHOSPH10 PRP4K INTS13 PARN PPIL4 POU2F2 CCNK CAD PRPF40B BCAS2 TRIM16 SIPA1L3 RPL34 AP1G1 HMGB1 GAA NUDCD2 KRT5 INTS12 HMG20A PCYT1A DCAF5 MATR3 RPF2 ACP1 PDS5B STIM2 SMARCD3 MPND FBRS TBL1X MT-ND2 MCM3 CHD9 XIAP RPS9 PCBP2 DDX27 POLD2 CTPS1 POGZ RPS5 RPS3 SALL2 TNK1 LARP4 SNX1 MON2 KDM5C HADHA RPS6KA3 SART3 LIMCH1 PRCC SRSF11 PRPF19 ACSL3 STAU1 CPT1A CBX4 CPSF4 METTL13 FBL SUPT16H KPNA2 CYFIP1 PNN CHMP4B MRPS2 CD2AP MED23 SLC67A1 STOM NUP214 ESF1 FLOT2 CDK5 PFDN6 TRIM11 BLVRB DHX57 VPS51 HM13 ZFYVE16 MSL1 ZFP91 EPRS1 E2F8 CAPN1 ALDH1A1 PAICS SYNJ2 SPATA2 H1-0 NOP2 CREBBP ZNF281 RPS15A RPL29 COMMD10 TRMT5 MRPL16 SCML2 SF3B4 VDAC2 DHX38 GPATCH11 CHD3 MPST CTTN PFDN5 SYTL4 TADA3 PHF8 PCBP1 RPL32
